Source: Rummagene, which extracts columns of genes from supplementary tables. Genes are given as human symbols even where the study used another organism, and not in the table's order.

Genes (444): ABHD17B ABI1 ACBD4 ACTMAP ADAM11 ADAM22 ADAMTSL5 ADCK1 AGTPBP1 AHDC1 AIRIM AK8 ALDH3B1 ANAPC15 ANK1 ANKRD18A ANKRD28 ANKRD54 ANO4 ARB2A ARHGAP44 ARID1B ARID4A ARMC6 ARMCX6 ARMH4 ARRDC2 ASAH1 ATP11C ATPSCKMT ATXN3 B4GALT4 BAG6 BANP BCAP29 BCL9L BCS1L BDP1 BKGD BLOC1S2 BRD3 BROX BRSK1 BTBD19 BTNL9 BTRC C19orf12 C1GALT1C1 C1QTNF1 C9orf43 CACNA1G CALCOCO1 CALM3 CAPG CAPRIN2 CARMIL1 CCDC122 CCDC148 CCDC57 CCDC91 CCER2 CCT7 CD101 CD46 CDH22 CDK17 CEP152 CHD1L CHD7 CIB2 CIT CLASP2 CLPX CNNM4 CNOT6 CNTLN CNTRL CNTROB COL13A1 COL4A4 COL7A1 COMMD5 COQ4 CORO6 CPLANE1 CPNE8 CPSF4 CREB3L3 CREBZF CRELD1 CYBC1 DCDC1 DCTD DCUN1D2 DDHD2 DDX21 DDX60L DEAF1 DENND4B DERL2 DGKE DHX38 DICER1 DNAI4 DNAJB6 DOC2A DPH2 DPP8 DPP9 DRC9 DTNA DUSP8 DVL2 DZIP3 E2F3 E2F6 EHBP1 EIF4G3 EIF6 EML6 ENDOV ENGASE EOGT EPB41 EPB41L1 EPM2A EPRS1 EPS15 EPS8L1 EREG ERMAP ESRRA EZR FANCC FANCD2 FANCM FBXO44 FCRLB FHIP2B FIP1L1 FLRT3 FLYWCH1 FOSL1 FOXJ2 FOXN2 FRMD5 GALNT3 GCNT3 GIGYF2 GLT8D2 GPAT2 GPATCH2L GPHRB GPR108 GPR162 GUCD1 H3-3B H4C15 HHAT HNRNPU HOOK1 HSD17B1 HSF2BP HSPA9 HSPBP1 IDI1 IGF1R IL7 IMMT ING4 INPP1 INTS6L INTS7 ITGB1 ITGB8 IWS1 JRK KCNG1 KDM2A KIAA0753 KIF20B KLHL2 KLK10 KRT18 KRT8 L3HYPDH LEO1 LHX6 LINS1 LPAR1 LRRC27 LRRC37A LRRC56 LVRN LYRM1 LZIC MANBAL MARK3 MARK4 MATR3 MBD6 MBNL2 MCTP2 MEF2D MEIS2 MFSD8 MIA2 MIB1 MIER1 MINK1 MLH3 MMS19 MPPE1 MRGPRF MRPL55 MST1R MTHFD1L MTHFSD MTMR6 MTNAP1 MYH9 MYO19 MYO9A MYSM1 N4BP2 N4BP2L2 NADK2 NAPSA NCKAP5L NDUFAF6 NEK7 NELFA NGLY1 NHEJ1 NOP2 NPIPB12 NPM2 NSMCE4A NUSAP1 ODAD2 OSBP2 OSBPL5 OTUD4 PABIR2 PACRGL PALS1 PAQR5 PARP12 PATJ PAX2 PC PCGF5 PCM1 PCNX2 PCSK7 PDE4DIP PDE9A PDP1 PFKL PGGHG PHF19 PHF20 PHF21A PI4K2B PIGG PIGL PIKFYVE PITRM1 PKM PLA2G10 PLEKHA1 PLEKHG6 PLXNA3 PLXNB2 PMS1 POLD3 POLR2H PPM1K PPP1R9A PPP6R3 PRDX1 PRIMPOL PRKAA1 PRKD3 PROSER3 PRPF40A PRPF8 PSMD2 PSPH PTPN13 PTPRG QKI RABGEF1 RAD51C RAD52 RAN RASSF8 RBFOX2 RBM12B RBSN RCL1 RCOR3 RECQL4 RELT RHOT2 RHPN1 RINT1 RMDN1 RNF135 RNF19A RNF220 RNF38 RPGR RPL13 RPL14 RPL15 RPL17 RPL27A RPS3 RPS6KC1 RPS7 RREB1 RUFY1 S100A13 SAMD4B SANBR SAP130 SASS6 SCARB1 SEC14L4 SECISBP2 SELENOP SEMA3F SEMA4D SEMA4F SEPTIN10 SETD4 SF1 SGMS2 SIK3 SIN3A SLC16A5 SLC17A9 SLC22A4 SLC25A19 SLC25A44 SLC35H1 SLC37A1 SMARCD1 SMN1 SMPD2 SNX14 SOS2 SPATS2 SPICE1 SPIRE1 SS18 SSH2 ST6GALNAC6 ST7 STEAP2 STOX2 STXBP1 STYX SUPT20H SURF4 SUSD1 SYDE2 SYNRG TAF1B TANGO2 TCEANC TCERG1 TCF12 TECPR1 TEPSIN TET1 TFDP1 THBS3 TJAP1 TKFC TMEM39B TMEM62 TMTC2 TNK2 TNRC6A TNRC6C TOP1 TPI1 TRAF1 TTC31 TTC8 UBC UPP1 USP15 USP28 USP36 USP39 USP6NL VEZT VIPAS39 VPS37C WARS1 WASHC2A WASHC2C WDFY2 WDR6 WHRN WWC1 WWC2 XPC YEATS2 YIPF2 YPEL5 YTHDC2 YTHDF3 ZDBF2 ZDHHC11B ZDHHC16 ZDHHC23 ZDHHC3 ZFX ZKSCAN1 ZKSCAN3 ZKSCAN8 ZMYM1 ZMYND8 ZNF107 ZNF215 ZNF283 ZNF33B ZNF384 ZNF45 ZNF512B ZNF532 ZNF592 ZNF594 ZNF711 ZNF765 ZNF780A ZNF84 ZNG1F ZSCAN22 ZSCAN32
Column: 12864_2023_9841_MOESM3_ESM.xlsx-All_DEGs-Unnamed_2
Caption: plants, to active agents. First, we examined upregulated CYPs using their TPM value (Table **S3**)  Supplementary Material 3

Genes (17): AIRIM BANP BTNL9 GPAT2 HSPBP1 JRK NUSAP1 PTPN13 RPL17 SASS6 SEMA3F SETD4 ST7 TNRC6C USP28 ZMYND8 ZNF84
Column: 12864_2023_Article_9841.nxml--Gene_symbol
Caption: To investigate the mechanism by which Fr. 1**2**  The function of the top 50 DEGs in HCT116 cells treated with Fr. 12. DEGsHSPBP1NUSAP1SETD4BTNL9ST7BANPSASS6C1orf109PTPN13GPAT2JRKTNRC6CZNF84USP28RPL17ZMYND8SEMA3F

Paper: PMC10696813
